Gene lists read by software from the paper's tables and supplementary files (Rummagene). Names were converted to human gene symbols, whatever the organism studied; row order is not kept.

Genes (6): ACKR3, CXCR1, CXCR2, CXCR3, CXCR4, CXCR5
Column: Table1.XLSX-S1-gene; Table1.XLSX-S3-univariate_Cox_regression
Caption: Click here for additional data file

Genes (5): ACKR3, CXCR1, CXCR2, CXCR3, CXCR4
Column: Table1.XLSX-S3-multivariable_Cox_regression
Caption: Click here for additional data file

Genes (458): ABCC3, ABCC8, ACTA2, ACTL6B, ACTN1, ADM, AEBP1, AGAP2, ALDOC, ALOX5AP, ANXA1, ANXA2, ANXA5, AP3B2, APLN, APOBEC3C, APOL4, ARHGDIB, ARHGDIG, ARPC1B, ARPP21, ASIC4, ATCAY, ATP1A3, ATP6V1G2, B2M, BCL2A1, BGN, BRSK2, BST2, BTBD17, C1QA, C1QB, C1QC, C1QTNF4, C1R, C1RL, C1S, C3, C3AR1, C5AR1, CA10, CA3, CA9, CABP1, CACNG3, CALY, CAMK2A, CAMKV, CAMSAP3, CAPG, CARD16, CASKIN1, CASP1, CASP4, CAV1, CBLN1, CCK, CCL2, CCL5, CD14, CD163, CD248, CD44, CD53, CD58, CD68, CD74, CD93, CD99, CDHR1, CDK5R1, CDK5R2, CEBPD, CELF3, CELF4, CELF5, CFI, CHD5, CHGA, CHGB, CHI3L1, CHI3L2, CHRM1, CHRNB2, CKMT1A, CKMT1B, CLEC2L, CLIC1, CLU, CNTNAP2, COL1A1, COL1A2, COL3A1, COL4A1, COL4A2, COL5A1, COL5A2, COL6A2, COL6A3, CP, CPLX1, CPLX2, CPNE5, CPNE6, CPVL, CRTAC1, CRYM, CSDC2, CSTA, CTSC, CTSS, CTSZ, CXCL10, CXCR4, CYBA, CYBB, DDN, DLGAP1, DLGAP3, DLL3, DSCAML1, DUSP26, EEF1A2, EFEMP1, EGR1, ELAVL2, ELFN2, EMILIN1, EMP1, EMP3, ENHO, EPCIP, ESM1, ETNPPL, F13A1, FABP5, FAIM2, FAM163B, FAM181A, FBLIM1, FBLL1, FBXL16, FCER1G, FCGBP, FCGR2A, FCGR2B, FCGR2C, FCGR3A, FLNC, FMOD, FN1, FOS, FOXJ1, FPR1, FPR3, FSTL1, FTL, FXYD7, G0S2, GABRA1, GABRA3, GABRA5, GABRB3, GABRD, GABRG2, GADD45A, GALNT9, GBP1, GBP2, GBP3, GDAP1L1, GDF15, GEM, GNG12, GNG3, GPNMB, GPR17, GPX8, GRIA2, GRIA4, GRIK2, GRIN1, HAMP, HCLS1, HES5, HIP1R, HLA-B, HLA-DMA, HLA-DMB, HLA-DOA, HLA-DPA1, HLA-DPB1, HLA-DQA1, HLA-DRA, HLA-DRB1, HMOX1, HPCA, HPCAL4, HRH3, HSPA6, HSPB1, HSPG2, IBSP, ICAM1, ICAM5, IFI30, IFITM3, IGFBP2, IGFBP3, IGFBP5, IGFBP7, IL13RA2, INA, IQSEC3, ITGA5, ITGB2, ITGB4, JPH3, JPH4, JUNB, KCNC2, KCNH3, KCNIP2, KCNIP3, KCNJ11, KCNJ4, KCNJ9, KCNT1, KIAA0040, KIF5A, L1CAM, LAIR1, LAMC1, LAPTM5, LGALS1, LGALS3, LILRB4, LINGO1, LOXL2, LTF, LUM, LY6H, LY96, LYZ, MAL2, MAOB, MAPK8IP2, MAST1, MGAT5B, MGP, MMD2, MMP14, MMP9, MPPED1, MRC2, MS4A4A, MS4A6A, MS4A7, MSN, MSR1, MYL12A, MYT1, MYT1L, NAMPT, NECAB2, NEFL, NEFM, NEU4, NMNAT2, NNMT, NPC2, NPM2, NPPA, NPTX1, NPTXR, NRGN, NRSN1, NRXN1, NSG2, OAS1, OLFM1, OLFML2B, OLFML3, OLIG1, OSMR, PACSIN1, PCOLCE, PCP4L1, PCSK2, PDE2A, PDLIM1, PDLIM4, PDPN, PDZD4, PHYHIP, PI3, PLA2G2A, PLAT, PLAU, PLAUR, PLEKHA4, PLP2, PLSCR1, PLVAP, POSTN, PPIC, PPP1R1A, PRKAR1B, PRKCB, PRKCG, PRSS23, PSD, PSMB9, PTPN5, PTPRN, PTX3, PVALB, PYGL, RAB32, RAB3A, RAB3C, RAC2, RARRES2, RASL10A, RBFOX1, RBFOX3, RBP1, RCOR2, RDH10, RGS1, RGS7, RNASE2, RPH3A, RPRM, RTN1, RTN4R, RUNDC3A, S100A10, S100A11, S100A4, S100A6, S100A8, S100A9, S1PR3, SAA1, SCG3, SCIN, SCN3B, SCRT1, SEC61G, SERPINA1, SERPINA3, SERPINE1, SERPING1, SERPINH1, SEZ6L, SFRP4, SH3GL2, SH3GL3, SHANK1, SHD, SHISA7, SLC11A1, SLC12A5, SLC16A3, SLC17A7, SLC1A2, SLC1A6, SLC47A2, SLC6A17, SLC8A2, SLIT1, SLN, SLPI, SMIM45, SMOC1, SNAP25, SNAP91, SNCB, SNCG, SNX22, SOCS3, SOD2, SOX8, SPOCD1, SPP1, SPTBN2, SRGN, SRPX2, SRRM3, SST, ST8SIA3, STEAP3, STMN2, STMN4, STX1B, STXBP1, SULT4A1, SV2B, SVOP, SYN1, SYN2, SYNGR3, SYNPR, SYP, SYT1, SYT13, SYT4, SYT5, SYT7, TAGLN, TAGLN2, TAGLN3, TGFB2, TGFBI, TGIF1, TIMP1, TLR2, TMEM130, TMEM151B, TMEM176A, TMEM176B, TMEM179, TMSB4X, TMT1B, TNC, TNFAIP6, TNFRSF12A, TNFRSF1A, TNK2, TNNT1, TNR, TREM1, TREM2, TTC9B, TUBA1C, TYMP, TYROBP, UBE2QL1, UCP2, UNC13A, UNC5A, VAMP8, VASN, VCAM1, VEGFA, VIM, VIPR2, VSIG4, VSNL1, VSTM2A, VSTM2B, VSTM2L, VWA5B2, WWTR1, ZDHHC22, ZFP36
Column: Table1.XLSX-S4-Gene
Caption: Click here for additional data file

Paper: PMC9091590
